Paper: PMC11632659
Gene lists read by software from the paper's tables and supplementary files (Rummagene). Names were converted to human gene symbols, whatever the organism studied; row order is not kept.

Column: bm4c00915.nxml-Table_1-pol
Genes (6): BAG6, GPANK1, C6orf47, PRB3, MSH5, CLIC1
